Paper: PMC6961311
Gene lists read by software from the paper's tables and supplementary files (Rummagene). Names were converted to human gene symbols, whatever the organism studied; row order is not kept.

Column: 13059_2019_1922_MOESM6_ESM.xlsx-G_PAM_50_analysis-Table_S6G_PAM_50_gene_list_and_related_breast_cancer_subtype
Caption: for pathways that have differential expression between subclones (the “Methods” section and Additional file **6**)  Additional file 6. Table S6
Genes (13): TMEM45B, BCL2, GRB7, ACTR3B, CCNE1, MYC, BLVRA, MLPH, FOXA1, ESR1, PGR, ERBB2, SLC39A6

Column: 13059_2019_1922_MOESM6_ESM.xlsx-G_PAM_50_analysis-Unnamed_1
Caption: for pathways that have differential expression between subclones (the “Methods” section and Additional file **6**)  Additional file 6. Table S6
Genes (24): CENPF, CDC20, KRT5, ANLN, CDC6, MELK, MKI67, EXO1, TYMS, MDM2, CXXC5, PHGDH, UBE2T, KIF2C, CEP55, RRM2, NAT1, MYBL2, BAG1, PTTG1, BIRC5, CCNB1, UBE2C, GPR160

Column: 13059_2019_1922_MOESM6_ESM.xlsx-G_PAM_50_analysis-Unnamed_2
Caption: for pathways that have differential expression between subclones (the “Methods” section and Additional file **6**)  Additional file 6. Table S6
Genes (7): KIF2C, PHGDH, SFRP1, CDC20, EGFR, CDH3, KRT17
